Source: Rummagene, which extracts columns of genes from supplementary tables. Genes are given as human symbols even where the study used another organism, and not in the table's order.

Genes (7): MPRIP, ACTN4, MYO1D, SAFB, SUPT16H, PARP1, LIMCH1
Column: jitc-12-11-s001.xlsx-Supplementary_Table_4-Unnamed_1

Paper: PMC11605840
